Source: Rummagene, which extracts columns of genes from supplementary tables. Genes are given as human symbols even where the study used another organism, and not in the table's order.

Genes (11): GAPDH, AFP, TFRC, KRT19, PTPRC, ITGB1, CD34, ALB, ALCAM, PDX1, LPL
Column: etm-11-02-0439.nxml--Gene_name
Caption: cDNA was amplified by PCR with specific primers (designed by Sangon Biotech, Shanghai, China; **Table I**)  Primer sequences for reverse transcription-polymerase chain reactionFibronectinCD71CD34CD29GAPDHPPAR-γLPLAFPALBE-cadherinCK19CD45Pax2CD166PDX-1Insulin

Paper: PMC4734039
